Paper: PMC10908703
Source: Rummagene, which extracts columns of genes from supplementary tables. Genes are given as human symbols even where the study used another organism, and not in the table's order.

Column: 12639_2023_Article_1640.nxml-Table_3-Nucleotide_reference_sequence
Genes (7): GUCY2C, GGCT, GCG, GCA, TAT, FLVCR2, AGT
